Paper: PMC6527933
Gene lists read by software from the paper's tables and supplementary files (Rummagene). Names were converted to human gene symbols, whatever the organism studied; row order is not kept.

Column: bsr-39-bsr20182051.nxml--Gene
Caption: length on agarose gel. The primers used in the present study are listed in **Table 1**  List of primers used in the studyOCT4SOX2NANOGPPARγFABP4LPLRUNX2OSTEONECTINBMP2SOX9AGGRECANCOLLAGEN IIPDX1NKX6.1NGN3ARXPAX4INSULINGLUT2MAFAGLUCAGONSOMATOSTATINYWHAZ
Genes (15): RUNX2, PAX4, ARX, MAFA, LPL, PDX1, SOX2, SLC2A2, POU5F1, NKX6-1, BMP2, FABP4, SOX9, NANOG, YWHAZ
